Paper: PMC5798892
Gene lists read by software from the paper's tables and supplementary files (Rummagene). Names were converted to human gene symbols, whatever the organism studied; row order is not kept.

Column: 41421_2017_3_MOESM9_ESM.xlsx-IARGs-ESC-Supplementary_Table_4_Gene_list_for_IARGs_and_CARGs
Caption: were hereafter referred as to “constitutive ATF6 responsive genes (CARGs)” (Fig. 4c, Supplementary Table **S4**)  Supplementary Table 4
Genes (12): ATF6 CRELD1 DERL3 DNAJC3 GOLGB1 HERPUD1 HSP90B1 HSPA5 HYOU1 PDIA4 SDF2L1 SEL1L

Column: 41421_2017_3_MOESM9_ESM.xlsx-IARGs-MSC-Supplementary_Table_4_Gene_list_for_IARGs_and_CARGs
Caption: were hereafter referred as to “constitutive ATF6 responsive genes (CARGs)” (Fig. 4c, Supplementary Table **S4**)  Supplementary Table 4
Genes (107): ABCA3 ABCA5 ABCB6 ADAMTS15 AKR1C1 AMIGO3 APOE ARTN ATF6 ATF7IP2 ATP2A2 BCL2L11 C1R CABLES2 CADPS2 CALR CANX CCPG1 CDH15 CDH4 CRELD1 CRELD2 CYB561 DERL3 DIRAS2 DIRAS3 DNAJB11 DNAJC1 DNAJC12 DNAJC3 DNAJC6 EDEM1 ELL3 ERAP1 ERO1A ERO1B EXOSC6 EYA4 FAAH FAM174B FAM222A FAT4 FKBP14 FLRT3 GCH1 GDPD3 HERPUD1 HSP90B1 HSPA5 HTR2B HYOU1 IL31RA IRX3 KCNT2 KLHDC7B LAMB2 LCN9 LRIG1 LRRC45 MAGT1 MMP13 N4BP2 NECAB1 NIBAN1 NT5DC3 NUCB2 NUPR1 OS9 PCBP3 PDIA3 PDIA4 PDIA6 PIGA PIM2 PKD2 PNMA2 PRDM16 PRKCZ PRNP RAB9B RASGRF2 REPS2 RHOQ RNASE4 SCN9A SDF2L1 SEL1L SETX SLC1A4 SLC22A31 SNX22 STARD4 SYVN1 THSD7A TLCD2 TMED7 TMEM106A TMEM41B TMEM50B TRANK1 TSPYL2 UGGT1 UNC5B ZBTB20 ZIC3 ZNF75D ZNF804A

Column: 41421_2017_3_MOESM9_ESM.xlsx-IARGs-WAPC-Supplementary_Table_4_Gene_list_for_IARGs_and_CARGs
Caption: were hereafter referred as to “constitutive ATF6 responsive genes (CARGs)” (Fig. 4c, Supplementary Table **S4**)  Supplementary Table 4
Genes (44): BEX2 CABLES2 CCNG2 CCNO CEMIP CISD2 COL8A2 CRELD1 CRELD2 DERL3 DIRAS3 DNAJB11 DNAJC3 DNAJC6 DSC3 ENTPD7 ERO1B GCH1 GRM8 HERPUD1 HSP90B1 HSPA5 HYOU1 KATNBL1 LCN9 LRRC45 MAGT1 MANF MMP1 OLAH PDIA4 PRKCZ RAB9B RAD9A RHOQ SDF2L1 SEL1L STARD4 STEAP3 TES TMED7 TMEM50B TMEM71 ZNF804A

Column: 41421_2017_3_MOESM9_ESM.xlsx-CARGs-MSC-Supplementary_Table_4_Gene_list_for_IARGs_and_CARGs
Caption: were hereafter referred as to “constitutive ATF6 responsive genes (CARGs)” (Fig. 4c, Supplementary Table **S4**)  Supplementary Table 4
Genes (144): ADAMTS15 AKR1C1 ANO3 ARHGAP28 ASS1 ATF6 BAALC BDKRB2 BMERB1 BOC BST1 BTN3A3 C1S CADM1 CDC25B CDH6 CDK18 CFH CFI CHST15 COL3A1 COL6A3 COL7A1 CPZ CRABP1 CSDC2 CSGALNACT1 CXCL1 CXCL3 CXCL6 CYBRD1 CYP1B1 CYP27A1 DACT1 DAPK1 DCN DIO2 DLK1 DLX2 DNAJC15 EFNA5 EGR1 EPB41L3 ERRFI1 FOS GAL3ST3 GASK1B GDF10 GDF6 GGT5 GPC6 GRIA1 GSTM1 GYG2 HAND2 HES1 HOXB2 HOXB3 HS3ST1 HTRA3 ID2 ID4 IGFBP5 IGFBP6 ISLR ITGB4 KLF4 LGR4 LGR5 LRRC15 LRRC17 LSAMP LUM MAB21L2 MAN1C1 MATN2 MEIS2 MEST MFAP4 MOXD1 MXRA5 MYLIP NEFH NIBAN1 NPR3 NTN4 NUPR1 OLFML2A OLFML2B OLFML3 PBX1 PCDH17 PCDH18 PCDHGB4 PDE12 PDE3A PDGFD PDGFRA PID1 PIEZO2 PKDCC PLPP3 PLPPR3 PLSCR4 POSTN PPP1R14A PRRX2 PTGER4 PTGES PTGIS PTGS1 RBM47 RBP1 RCN3 RDH10 RGS2 ROR2 S100A6 SAMD11 SECTM1 SIPA1L2 SLC12A8 SLC6A9 SLITRK5 SNCA SORL1 SPINT2 SPRY1 ST3GAL5 STRA6 SULF2 SUSD2 SVEP1 THBD TMEFF2 TMEM108 TMEM130 TNFRSF11B TOX TRANK1 UCP2 VIT VWA5A ZNF503

Column: 41421_2017_3_MOESM8_ESM.xlsx-up-regulated-Supplementary_Table_S3_Up-_and_downregulated_genes_in_ATF6-_-_hMSCs_compared_to_ATF6_hMSCs_late_passage
Caption: clustered to architectural proteins of membrane organelle (Fig. 4b, Supplementary Figure S7A, Supplementary Table **S3**)  Supplementary Table 3
Genes (136): ABI3BP ADAMTS1 ADAMTSL1 AHNAK2 AK4 ANGPTL4 ANPEP AOX1 APCDD1L ARHGDIB BCL2A1 BEX1 BNIP3 C12orf75 CA12 CCDC167 CCND1 CD274 CDA CDCP1 CFAP251 CHCHD10 CHCHD2 CKB CNIH3 CPED1 CRADD DCBLD2 DSG2 DSP EDN1 ENC1 ENO2 ENPP1 F3 FAM162A FGF11 FOSL1 G0S2 GALNT15 GBE1 GCNT2 GDF15 GDNF GGH GJA5 GNGT2 GRAMD1B GRPR H4C3 HAS2 HBEGF HDAC9 HHIP HIVEP3 HMGA2 HTATIP2 IL11 IL1B ITGA3 ITGA6 KCNG1 KCNN4 KISS1 KRT19 KRT34 KRTAP1-1 KRTAP2-3 LAMC2 LPXN MACIR MAGEB17 MICAL2 MMP1 MOK MYEOV MYPN NEFM NKX6-1 OCIAD2 ODC1 OSR1 OXTR PCOLCE2 PDK1 PFKFB4 PGK1 PLPP2 PLPP4 PLXNB3 PODXL POLR3G POU2F2 PPFIA4 PPP1R3C PRKCH PRPS1 PTGS2 PTPRR RAB32 RAC2 RAD18 RAP1GAP2 RAPH1 RELN RGMB RGS4 ROBO4 RRAD SEMA7A SERPINA9 SERPINB2 SERPINB7 SERPINE1 SH3RF2 SLCO3A1 SMTN SMURF2 SP140 STC1 STEAP1 SUGCT TAGLN2 TMEM40 TRH TRIM58 TROAP TSPAN13 TUBA4A UBASH3B ULBP2 VLDLR WNK4 WNT5B WWC1 ZNF229

Column: 41421_2017_3_MOESM8_ESM.xlsx-down-regulated-Supplementary_Table_S3_Up-_and_downregulated_genes_in_ATF6-_-_hMSCs_compared_to_ATF6_hMSCs_late_passage
Caption: clustered to architectural proteins of membrane organelle (Fig. 4b, Supplementary Figure S7A, Supplementary Table **S3**)  Supplementary Table 3
Genes (395): ABCA4 ACKR3 ACTA2 ACVRL1 ADAM12 ADAMTS14 ADAMTS15 ADAMTS5 ADAMTS7 ADGRL2 ADORA1 AFF3 AHR AKR1C1 ALDH1L2 ANGPTL2 ANO3 APOE APOL1 ARHGAP28 ARHGEF4 ARNT2 ARSI ARSL ASS1 ATF6 AZIN2 B3GALNT1 B3GALT2 BAALC BCL2L11 BCL3 BDKRB1 BDKRB2 BFSP1 BMERB1 BMF BOC BST1 BTN3A3 C14orf132 C1QTNF6 C1R C1RL C1S CA11 CADM1 CADM4 CAMK1D CASP4 CCDC80 CCL11 CCN4 CD24 CDC25B CDH11 CDH6 CDK18 CEBPD CEMIP CFB CFH CFI CHN1 CHST15 CHSY3 CILP2 CLU COL12A1 COL21A1 COL25A1 COL3A1 COL5A2 COL5A3 COL6A3 COL7A1 COL9A2 COLEC12 COPZ2 CPE CPXM1 CPZ CRABP1 CRABP2 CRISPLD1 CSDC2 CSGALNACT1 CSRP1 CTSK CTSZ CXCL1 CXCL12 CXCL2 CXCL3 CXCL5 CXCL6 CYBRD1 CYP1B1 CYP27A1 DACT1 DAPK1 DCHS1 DCLK2 DCN DENND2B DHRS3 DIO2 DIO3 DKK2 DLK1 DLX2 DNAJC15 DPYSL3 EDNRA EFNA5 EFNB3 EGR1 ELOVL2 EMILIN1 ENOX1 EPB41L3 EPHA5 EPHB3 EPSTI1 ERRFI1 ETV1 FADS2 FAM13B FAM193B FAM43A FBLN2 FBLN5 FCGRT FGG FIBCD1 FILIP1L FNDC5 FOS FOXF1 FRZB FST FZD7 GAL3ST3 GAP43 GASK1B GBP2 GCNT4 GDF10 GDF5 GDF6 GFRA1 GGT5 GJA1 GMPR GNG2 GPC6 GRIA1 GRK5 GSTM1 GSTM2 GUCY1B1 GYG2 H1-0 HAND2 HAPLN1 HEG1 HES1 HGF HIC1 HLA-A HMCN1 HMGCS1 HOXB2 HOXB3 HS3ST1 HSPA1A HTRA1 HTRA3 ID2 ID4 IFIT1 IFITM1 IFITM3 IGDCC4 IGFBP2 IGFBP5 IGFBP6 IL17RD IL1R1 IRF2BPL ISLR ISYNA1 ITGA1 ITGA11 ITGB4 ITPKB KAZALD1 KCNK6 KIF26B KLF4 KSR1 LAMA2 LAMA4 LAMA5 LAYN LDLR LGALS3 LGR4 LGR5 LIFR LRIG3 LRP5 LRRC15 LRRC17 LRRN1 LSAMP LUM LZTS1 MAB21L2 MAN1A1 MAN1C1 MATN2 MEGF6 MEIS2 MEST MFAP4 MGAT3 MMP2 MN1 MOXD1 MR1 MSX1 MSX2 MTUS1 MXRA5 MYLIP NCAM2 NEFH NIBAN1 NMI NNMT NPR3 NR2F1 NRP1 NTN4 NUPR1 OLFM2 OLFML1 OLFML2A OLFML2B OLFML3 PARP9 PBX1 PCBP3 PCDH17 PCDH18 PCDHB16 PCDHGB4 PCSK1N PDE12 PDE3A PDE5A PDGFD PDGFRA PDGFRB PDGFRL PID1 PIEZO2 PITPNC1 PKDCC PLA2R1 PLCD4 PLEKHG4B PLP1 PLPP3 PLPPR3 PLSCR1 PLSCR4 PLXDC1 PMP22 PNMA2 PNMA8A PODN POSTN PPP1R14A PREX1 PROS1 PRRX2 PRSS12 PSMB9 PTGER4 PTGES PTGIS PTGS1 PTPN13 PTX3 RAB30 RAMP1 RASL10B RBM47 RBP1 RCN3 RDH10 RGCC RGL1 RGMA RGS2 RHOJ RNLS ROR2 S100A6 SAMD11 SCD SCG2 SECTM1 SEL1L3 SELENBP1 SEMA3D SEMA3E SEMA6B SERPINA3 SERPINF1 SFRP1 SH2D3C SH2D4A SIPA1L2 SIX1 SIX5 SKP2 SLC12A8 SLC40A1 SLC6A9 SLC7A14 SLITRK5 SMAD1 SMPDL3A SNCA SNED1 SOCS1 SOCS3 SOD3 SORL1 SOX4 SPINT2 SPOCK1 SPON2 SPRY1 SSBP2 SSPN ST3GAL5 STRA6 SULF1 SULF2 SULT1C4 SUSD2 SVEP1 SYTL2 TCN2 TENM2 TENM4 TGFB3 THBD THBS2 TMEFF2 TMEM108 TMEM119 TMEM130 TMEM171 TMEM97 TMTC2 TNC TNFRSF11B TNFSF4 TOX TRANK1 TSKU TXNIP UBA7 UBE2L6 UCP2 USP53 VAMP8 VCAM1 VIT VWA5A WWTR1 ZBTB46 ZIC2 ZNF22 ZNF425 ZNF501 ZNF503 ZNF559 ZNF608 ZNF711

Column: 41421_2017_3_MOESM7_ESM.xlsx-Veh_KO_vs_WT-Supplementary_Table_S2-1_Up-_and_downregulated_genes_in_ATF6_cells_relative_to_ATF6_cells_in_the_presence_of_Vehicle_early_passage
Caption: in early passage ATF6−/− hMSCs in comparison with WT hMSCs (Fig. 4a, Supplementary Table **S2**)  Supplementary Table 2
Genes (532): A2M A4GALT ABCC3 ABCG1 ABI3BP ACTC1 ADAM19 ADAMTS1 ADAMTS15 ADAMTS6 ADAMTSL4 ADGRG1 ADHFE1 AFAP1L1 AFF2 AGRN AGTR1 AHNAK2 AK4 AKR1C1 AKR1C2 ALPL ANK2 ANKH ANKLE1 ANKRD1 ANKRD34A ANO3 ANPEP ANXA10 APBA1 AQP9 ARHGAP22 ARHGAP28 ARHGDIB ARRDC4 ASS1 ATF3 ATF6 ATP1A2 BAALC BCL2A1 BDKRB2 BEX1 BEX5 BMERB1 BMP2 BNC1 BNIP3 BOC BST1 BTG2 BTN3A3 C1S C3orf52 C6orf132 CA12 CACHD1 CACNA2D3 CADM1 CALHM2 CAVIN2 CCDC152 CCDC186 CCDC85A CCDC9B CCL20 CD274 CDC25B CDCP1 CDH6 CDK18 CELF2 CELSR1 CEP290 CFH CFI CHAC1 CHI3L1 CHODL CHST1 CHST15 CLCA2 CLDN1 CLEC3B CLMB CLNS1A CMKLR1 CMPK2 CNN1 CNTN4 CNTN6 CNTNAP1 COBLL1 COL18A1 COL27A1 COL3A1 COL6A3 COL7A1 COL8A2 COLEC10 COMP CPEB1 CPED1 CPZ CRABP1 CRHBP CRIP2 CRLF1 CSDC2 CSGALNACT1 CSRNP1 CSRNP3 CSRP1 CTHRC1 CTSK CXCL1 CXCL3 CXCL5 CXCL6 CYBRD1 CYP1B1 CYP24A1 CYP27A1 CYP2S1 CYP4F22 DAB2 DACT1 DAPK1 DCN DERL3 DIO2 DIPK2A DIRAS3 DKK1 DLG1 DLK1 DLX1 DLX2 DNAJC15 DNAJC6 DOK6 DPP4 DRAM1 DRAXIN DSG2 DST DYSF ECHDC3 EDNRB EEA1 EFEMP1 EFNA5 EGR1 EGR2 EGR3 ELN EMILIN2 EMX2 ENC1 ENO2 ENPP1 EPB41L3 EREG ERRFI1 ESF1 EXTL1 EYA4 F11R F3 FABP3 FAM131B FBXO4 FGF1 FGFBP3 FGFR3 FHL1 FIBIN FKBP11 FLT1 FOS FOSB FXYD6 FZD1 G0S2 GABRB1 GAL3ST3 GALNT6 GAS1 GASK1B GDF10 GDF15 GDF6 GDNF GEM GGT5 GK GNG7 GOLGA4 GOLGA8A GPC6 GPR37 GRB14 GREM2 GRIA1 GSTM1 GYG2 HAND2 HAPLN3 HBEGF HCAR2 HDAC9 HES1 HIVEP3 HMGA2 HOXA3 HOXB2 HOXB3 HOXB4 HP HS3ST1 HSPA4L HSPB7 HTATIP2 HTRA3 ICAM1 ID1 ID2 ID4 IER2 IFI30 IFI44L IFIT2 IFITM1 IGFBP1 IGFBP3 IGFBP5 IGFBP6 IGSF1 IL1B IL21R IL32 IL6 IL6R IMMP2L ISLR ITGA2 ITGA6 ITGB3 ITGB4 ITGB8 ITGBL1 ITIH5 ITPR3 JUNB KCNE4 KCNG1 KCNK3 KIF21B KLF4 KLF7 KRT15 KRT19 KRT7 KRTAP1-5 KRTAP2-3 L1CAM LAMA1 LAMA2 LAMC2 LBP LCP1 LCTL LGR4 LGR5 LHFPL2 LHX8 LIMCH1 LINGO2 LIPE LOXL4 LRATD2 LRRC15 LRRC17 LRRC32 LRRN1 LSAMP LUM LYPD3 MAB21L2 MAFF MAGI1 MALL MAMDC2 MAN1C1 MAP3K8 MATN2 MCAM MCTP1 MCTP2 MEGF10 MEIS1 MEIS2 MERTK MEST METTL25B MFAP4 MGMT MLPH MME MMP10 MMP13 MMP9 MOXD1 MTSS1 MTUS1 MXRA5 MYBL1 MYLIP NCALD NDRG1 NEFH NFKBIE NHSL1 NIBAN1 NKX3-1 NKX6-1 NLGN1 NOG NOTCH3 NPIPB3 NPR3 NPTX1 NPTXR NR4A1 NR4A3 NRIP3 NTN1 NTN4 NUPR1 OGFRL1 OLAH OLFML2A OLFML2B OLFML3 OPHN1 OXTR PAG1 PALMD PBX1 PCDH17 PCDH18 PCDH7 PCDHB13 PCDHGA10 PCDHGB4 PCDHGB5 PCSK9 PDCD1LG2 PDE12 PDE3A PDGFD PDGFRA PGF PHETA2 PID1 PIEZO2 PITX1 PKDCC PLA2G2A PLA2G4A PLAC9 PLPP3 PLPPR3 PLSCR4 PLXNB3 PMS1 PODNL1 PODXL POSTN POU2F2 PPARG PPARGC1A PPFIA4 PPP1R14A PPP1R3C PRICKLE1 PRRX2 PRUNE2 PTGER2 PTGER4 PTGES PTGIS PTGS1 PTPN22 PTPN3 PTPRB PWWP3B RAB3B RAI14 RAP1GAP2 RASD2 RASGRF2 RBM47 RBP1 RCN3 RDH10 RFTN2 RGMB RGS2 RGS5 RIPK4 ROR2 S100A6 S1PR3 SAA1 SAMD11 SAMD5 SCG2 SCG5 SDC1 SDK2 SDSL SECTM1 SEMA7A SERPINA1 SERPINA9 SERPINB2 SERPINB7 SERPINE1 SERPINE2 SGCD SGIP1 SHANK1 SIPA1L2 SLC12A8 SLC16A3 SLC16A6 SLC19A3 SLC22A15 SLC22A23 SLC38A5 SLC6A17 SLC6A9 SLC7A11 SLC7A7 SLC7A8 SLFN12 SLIT3 SLITRK1 SLITRK5 SLITRK6 SMURF2 SNCA SORBS2 SORCS2 SORL1 SP140 SPINT2 SPON2 SPRY1 ST3GAL5 STC1 STC2 STEAP1 STK32B STMN2 STRA6 SULF2 SUSD2 SVEP1 SYNDIG1 SYT1 SYT17 TAFA5 TAGLN3 TBC1D8 TCF21 TCIRG1 TCP11L2 TENT5A THBD THBS1 THRB THY1 TIMP4 TINCR TK1 TM7SF2 TMEFF2 TMEM108 TMEM130 TMEM158 TMEM26 TMOD2 TNFAIP2 TNFAIP3 TNFRSF11B TNFRSF21 TOX TOX2 TRABD2A TRAF1 TRANK1 TRIL TRIM14 TRIM58 TSPAN11 TSPAN9 TUBA4A TXNIP UBE2E3 UCP2 UGCG UNC5B UNC5D UPF3B VEGFA VIT VWA5A WNT5B WNT7B WWC1 ZEB1 ZIC3 ZNF300 ZNF488 ZNF503 ZNF585B ZNF619 ZNF703 ZNF747

Column: 41421_2017_3_MOESM7_ESM.xlsx-TM_KO_vs_WT-Supplementary_Table_S2-2_Up-_and_downregulated_genes_in_ATF6_cells_relative_to_ATF6_cells_in_the_presence_of_TM_early_passage
Caption: in early passage ATF6−/− hMSCs in comparison with WT hMSCs (Fig. 4a, Supplementary Table **S2**)  Supplementary Table 2
Genes (707): ABCA3 ABCA5 ABCB6 ABCC1 ABCC3 ABCC9 ACKR3 ACP5 ACSF2 ACTG2 ADA ADAM12 ADAMTS1 ADAMTS15 ADAMTS5 ADGRA2 ADGRL2 ADPRM ADTRP AGXT AHDC1 AKR1C1 AKR1C2 ALDOC ALPK2 ALPL ALX1 AMDHD2 AMIGO2 AMIGO3 ANGPT1 ANGPTL1 ANO3 ANXA6 AOX1 APBB1IP APLP2 APOD APOE APOL6 APP ARHGDIB ARID5B ARMC6 ARTN ASPNAT ATF6 ATF7IP2 ATP13A1 ATP2A2 ATP6V0D2 ATP6V1B2 ATP6V1C2 ATP8B2 AUTS2 AVPI1 B3GALNT1 BAHCC1 BAMBI BCL2L11 BEX1 BEX2 BEX5 BIRC3 BNIP3 BST1 BTN3A3 C19orf25 C1R C1S C5orf46 CABLES1 CABLES2 CADM1 CADPS2 CALR CANX CCBE1 CCDC136 CCDC80 CCN2 CCNG2 CCNL1 CCNO CCPG1 CD2 CD9 CDC42EP2 CDCP1 CDH11 CDH15 CDH2 CDH4 CDH6 CDHR1 CEACAM19 CELF2 CELSR1 CEMIP CENPF CENPM CERS1 CFAP251 CFH CFI CHI3L1 CHSY3 CILP2 CISD2 CISH CKAP4 CLU CNN1 CNTN4 CNTNAP2 COL11A1 COL12A1 COL16A1 COL18A1 COL1A1 COL22A1 COL2A1 COL3A1 COL4A1 COL4A2 COL4A5 COL5A1 COL5A2 COL6A1 COL6A2 COL6A3 COL7A1 COL8A2 COL9A2 COLEC12 COMP COPRS CORO1A COXFA4L3 CPA4 CPE CPEB1 CPED1 CPNE7 CPVL CPXM1 CPZ CRABP1 CRABP2 CRELD1 CRELD2 CRHBP CRISPLD1 CRLF1 CSDC2 CSGALNACT1 CSRP1 CTSK CXCL1 CXCL12 CXCL3 CXCL6 CYB561 CYP1B1 CYP27A1 DACT1 DAPK1 DCBLD1 DCN DDIT4L DERL3 DHCR24 DHRS2 DIPK2A DIRAS1 DIRAS2 DIRAS3 DLK1 DLX3 DNAJB11 DNAJC1 DNAJC12 DNAJC15 DNAJC3 DNAJC6 DNER DOK3 DOK6 DPP4 DPYSL2 DRAM1 DSC3 DSEL DSG2 DUSP3 DUSP6 ECHDC3 EDEM1 EDEM3 EDIL3 EDNRB EFNA5 EFNB2 EGR1 ELL3 ELN EMILIN1 EMILIN2 EMP1 EMX2 ENG ENO2 ENPP1 ENTPD7 EPB41L3 EPB41L4B EPHB3 ERAP1 EREG ERO1A ERO1B ERVMER34-1 EXOSC6 EXTL1 EYA4 F2RL2 FAABTP FAAH FABP3 FAM174B FAM222A FAP FAT1 FAT3 FAT4 FBLN1 FBLN2 FBN1 FGF1 FKBP11 FKBP14 FLRT3 FOLR3 FOS FOSB FSD1L FZD1 FZD7 G0S2 GAA GAL3ST3 GASK1B GCH1 GDF10 GDF5 GDF6 GDPD3 GGT5 GJA1 GLG1 GLI2 GOLGA8A GOLGB1 GOLIM4 GPC1 GPC6 GPNMB GPX3 GRIPAP1 GRK3 GRM8 GSTM1 GSTO1 H2AC25 H2AC6 HAGHL HAPLN1 HAS2 HDAC9 HEG1 HERPUD1 HES4 HIC1 HIVEP2 HKDC1 HLA-A HLX HMCN1 HMGCS1 HMGN5 HMOX1 HOXA3 HOXB2 HOXB3 HRK HSD17B7 HSP90B1 HSPA5 HTR2B HTRA1 HTRA3 HYOU1 ICAM1 ID1 ID2 ID3 ID4 IDI1 IDUA IER2 IFI30 IFI44L IGF2R IGFBP3 IGFBP5 IGFN1 IGSF1 IGSF3 IKBKE IL21R IL31RA IL32 IL33R IRF2BPL IRF6 IRX3 ISLR ISOC2 ITFG2 ITGAV ITGB3 ITGBL1 ITIH5 ITPR3 JARID2 JUN KANK2 KATNBL1 KBTBD11 KCNC4 KCND1 KCNE4 KCNG1 KCNK1 KCNK3 KCNT2 KIRREL3 KLF4 KLHDC7B KLHL4 KRT17 KRT19 KRT34 KRT7 KTN1 L1CAM L3MBTL3 LAMA2 LAMA4 LAMA5 LAMB1 LAMB2 LBP LCN9 LCP1 LDHA LDLR LGR4 LGR5 LHX8 LIF LINGO2 LMNB1 LOXL3 LOXL4 LPCAT1 LRIG1 LRIG3 LRP1 LRP5 LRP8 LRRC15 LRRC17 LRRC32 LRRC45 LRRN4CL LSAMP LTBP1 LTBP2 LTBP3 LTBP4 LTBR LTK LTO1 LUM LYPD6 LYSET LZTS1 MAB21L2 MAGT1 MAN1A1 MAN2B1 MANF MAP3K13 MAPK13 MARCKS MAST4 MATN2 MCAM MCTP1 MEGF6 MEIS1 MEIS2 MERTK MEST MFAP4 MFAP5 MICALL2 MIDN MLPH MMAA MMP1 MMP13 MMP2 MMP9 MN1 MOXD1 MRC2 MSMO1 MXRA5 MXRA8 MYADM MYPN N4BP2 NAV1 NECAB1 NEDD4L NEDD9 NFKBIZ NIBAN1 NID1 NLGN1 NOMO1 NOTCH3 NR2C2AP NR4A2 NRG1 NRIP3 NSDHL NT5DC3 NTMT1 NTRK3 NUCB1 NUCB2 NUPR1 NYNRIN OGT OLAH OLFML2A OS9 OSR1 OSR2 P3H1 P3H4 PBX1 PC PCBP3 PCDH1 PCDH10 PCDH17 PCDH18 PCDHB10 PCDHB13 PCDHB2 PCDHGB4 PCDHGB5 PCSK1N PCSK9 PDE12 PDGFD PDGFRA PDIA3 PDIA4 PDIA6 PDLIM3 PDRG1 PELI2 PER1 PFKFB4 PGAP1 PIEZO2 PIGA PIK3IP1 PIM2 PKD2 PKDCC PLA2G3 PLA2G4C PLAC9 PLD3 PLEC PLEKHG4B PLIN2 PLPP3 PLPPR3 PNMA2 PNP PODN POSTN PPFIA4 PPP1R3C PRDM16 PRELID3A PRG4 PRKCZ PRNP PROS1 PRSS12 PRUNE2 PSIP1 PTER PTGER4 PTGES PTGIS PTK7 PTN PTX3 PUSL1 QPRT RAB32 RAB9B RAD23A RAD9A RASGRF2 RASSF1 RCN3 RELB RENBP REPS2 RGL1 RGS2 RHOQ RIMS3 RIN2 RNASE4 RNF14 ROR2 RRAGD RSPO3 S100A6 SAA1 SAMD11 SAMD9 SCG5 SCN9A SDF2L1 SDK2 SECTM1 SEL1L SEMA3D SEMA7A SERPINB2 SERPINB7 SERPINE2 SERPINF1 SERPINH1 SETX SGCD SGIP1 SH3RF2 SHCBP1 SHISA2 SHROOM3 SIPA1L2 SIX1 SIX4 SLC16A3 SLC18A2 SLC1A4 SLC22A23 SLC22A31 SLC25A4 SLC28A3 SLC29A1 SLC2A1 SLC35A2 SLC35E4 SLC38A10 SLC38A5 SLC39A4 SLC6A17 SLC6A6 SLC7A7 SLC7A8 SLITRK5 SLITRK6 SMAD3 SMAD6 SMOC1 SMYD3 SNCA SNED1 SNRPN SNX22 SOCS1 SOD2 SORCS2 SORD SORL1 SP140 SPHK1 SPOCD1 SPOCK1 SPON2 SPP1 SPRY1 SQOR ST3GAL5 STARD4 STC1 STEAP1 STEAP3 STK32A STMN2 STRA6 STRIP2 SULF1 SULF2 SUSD2 SV2A SVEP1 SYNJ2BP SYNPO SYT1 SYVN1 TAFA5 TAGLN3 TCAF2 TCF4 TENT5A TES TFE3 TFPI TGFA TGFBI TGM2 TGOLN2 THAP8 THBD THBS1 THSD4 THSD7A THY1 TIMP4 TJP2 TLCD2 TLE4 TMED7 TMEM106A TMEM119 TMEM130 TMEM131 TMEM165 TMEM41B TMEM50B TMEM71 TNC TNFAIP2 TNFRSF11B TNFRSF19 TNFRSF21 TNRC18 TNRC6B TOX2 TPBG TPR TRANK1 TRIB1 TRIM58 TRO TSPYL2 TUBB3 TXNIP TXNL4B UGGT1 UGGT2 UNC5B UPP1 VASN VCAM1 WNT5A ZBTB20 ZBTB46 ZC3H12A ZCCHC9 ZFHX4 ZIC2 ZIC3 ZNF300 ZNF365 ZNF469 ZNF559 ZNF585B ZNF608 ZNF703 ZNF75D ZNF804A
